Paper: PMC6933334
Gene lists read by software from the paper's tables and supplementary files (Rummagene). Names were converted to human gene symbols, whatever the organism studied; row order is not kept.

Column: JCMM-24-1116-s004.docx-0-PROBE
Caption: et al.[24] A list of genes enriched in this study was given in Table **S2**  Click here for additional data file
Genes (37): WARS1, FARSA, CARS1, RARS1, LARS1, FARSB, KARS1, EPRS1, NARS1, TARS3, HARS2, MARS2, CARS2, DARS2, SEPSECS, FARS2, TARS1, DARS1, PARS2, AARS2, SARS2, IARS2, WARS2, HARS1, LARS2, VARS1, NARS2, YARS1, VARS2, EARS2, IARS1, PSTK, TARS2, YARS2, AARS1, RARS2, MTFMT
